Paper: PMC5325106
Gene lists read by software from the paper's tables and supplementary files (Rummagene). Names were converted to human gene symbols, whatever the organism studied; row order is not kept.

Column: ott-10-1003.nxml--Selected_gene_name
Genes (12): AR FASN FUS HERC5 IGFBP3 IQGAP1 NAMPT OSMR RIGI SRXN1 STAT1 TXNRD1
